Paper: PMC11582818
Source: Rummagene, which extracts columns of genes from supplementary tables. Genes are given as human symbols even where the study used another organism, and not in the table's order.

Column: 42003_2024_7259_MOESM4_ESM.xlsx-Sheet1-Identity_in_Homo_sapiens
Genes (39): FAM43A OSGIN1 ASCC1 LSM14A TUT4 TTC27 TARDBP ANKRD34B DHX57 GRSF1 FUS SF3A1 KPNB1 TRA2B TNPO2 KPNA2 QKI PRRC2B MATR3 AGO4 CCAR1 ZCCHC3 LSM3 R3HDM1 ELAVL4 YTHDF3 PAN2 CIRBP TNKS CNOT1 LSM1 CAPRIN1 YTHDF1 ADAR MKRN2 SRSF3 MBNL1 G3BP1 SMPX

Column: 42003_2024_7259_MOESM5_ESM.xlsx-Sheet1-gene_name
Genes (581): LCAT NPM2 TC2N SHOX2 BMPER NRARP CTSL FOS NR0B2 PDE4B USP18 VILL ACTA2 ANP32E TNFAIP2 SLC22A4 HOXD4 EXT1 SH2D1A GALNT5 SAT1 SLC60A1 LRFN5 SPINT1 ZFPM1 CTNNB1 SRGN FKBP9 DHX58 ANXA1 DIO3 GINM1 RALY RIGI GAPDH BFSP2 TIMP4 SAXO5 PPL P3H2 JUP AFF2 CMTR1 CYSTM1 B3GNT7 RPA1 HYDIN SORBS3 TMPRSS13 MST1R MTHFD1L IL13RA2 PXK EPHA4 F13A1 JCHAIN BCAR1 MIXL1 CAB39L REEP5 TFPI RGS16 DOCK8 LY75 ARSI SLC4A4 DDX60 C1QA PLEK2 PKIG DIO2 MARCKS PDE1C CLCA4 OAF DLK2 TLR5 SRM GJB5 NPTX2 AGR2 RASL11A SDCBP ITGB4 PDE10A LRRN3 DSP KLF13 F5 GNE GEM CHRNB4 TF ITGA6 PGK1 PRXL2A CHST1 LMNA ARF4 CALCOCO2 P2RX7 ITGB3 IRF1 CTSK SMN1 TAP2 TRIM25 RXFP2 RNF135 SLC38A2 PSMD13 SULF2 WSB1 PIAS2 SPTLC3 CHP1 SRL COL4A5 SPDEF IKZF3 ZNFX1 C7 UHRF2 STRA6 SLC6A6 CCDC178 F10 ATR EPSTI1 ANXA8L1 HAS2 FKBP5 TRIM35 GPX3 THEMIS GSDMA CLDN1 CPT1A DOCK2 NR4A3 TALDO1 PPARG SNX3 TRPC1 FOXS1 UBE2L3 RNF223 LGALS1 GSC FOXF2 CTSB IFITM1 PGF CAPN6 ST3GAL1 ELAVL2 INKA1 SRPX COL14A1 TDRP PLS3 SAA2 PAX9 PDIA5 TXNRD1 INPP5B ACOT7 ARHGAP26 CFAP91 ANO8 COL6A2 STK38L TDRD5 OLFM3 TRIB1 MAPT SELP DUOX2 COL6A1 PLA2G4A MEIS1 SULF1 PTGS2 BASP1 USH1G PRSS23 HMGN2 TMEM86A TYMS NINJ1 PFN2 FRY KCNE4 IFITM2 IRF4 ATP2C2 SDF4 CPE IL10 MZB1 GHRL HMCES MOV10 ARFIP2 SLC25A33 IGFBP1 SNX25 ODF2L IFNGR2 ARF1 RAB1A UTS2 PIK3CG ELMO3 EREG RAB7B HNF1A EPPK1 IL6 ARPC1A HRH2 CD164 FNDC1 HBEGF APOBEC1 FTH1 GCNT3 MXRA5 CAT ANXA13 GRIP2 CXCL8 SLC25A3 PHGDH TMEM74 ALCAM PLPP1 ERAP1 RCSD1 CNOT9 MYBL2 CTLA4 TRANK1 MAPK10 SOCS2 ETNK2 AIFM2 OGFR IL33R SERPINE2 PRKAR2B CTNNA1 LIMA1 ANXA5 NAMPT IFT52 PTN SNCG TMEM131 FER1L6 SAMHD1 TPH1 CDCA7 F3 CHST3 DOK4 LRP1 RNF186 ROPN1L GPR87 MAT1A APLP2 TMEM247 MLKL PNRC1 POF1B SMIM14 PCSK9 MITD1 MAP3K1 WIF1 RGS2 PLIN2 IRF6 ITIH5 PDS5B DRAM1 SACK1H GRAMD2B UGP2 SFRP2 UBC TNFSF4 CASQ2 SERINC5 CD6 CRYBG1 CALN1 LBR SLIT3 CDA SH3BGRL THYN1 PTGR1 RGS22 EPS8 SCIN ETV4 PDLIM1 REG4 STAT1 BCAP29 LRRN4 POU2AF1 MMP2 SLC7A9 SLC5A9 OPTN HSP90AA1 IL17C SLK CAST ARHGDIB SPP1 NR4A2 ANKRD22 SLC38A4 ARG2 ATP1B1 AQP8 IL4I1 ESRP2 MYH7B B4GALNT4 CDCP1 ARL14 RRBP1 ADD3 AICDA CFAP161 PLCD1 KIFBP MYO1C TNC HELZ2 DUSP1 MET ELMO1 PHLDA2 SLC37A1 CMPK2 LDHA EPHA2 TPI1 FBLIM1 FBH1 LAMB3 ASAP1 DUOXA2 MYOF FAM180A MFSD6 CREB5 FILIP1L CISH GMPR IKZF1 KRT20 FGFBP1 RAB27B CHRNA7 DUSP4 PHLDB2 KDELR2 CDH17 PAK1 CDH3 IL1R2 FAM20C CDO1 CREB3L1 ASS1 PKP1 G0S2 F8 NFKB1 CCN1 ERO1A BAK1 JAK1 ACTR3B SORD VCL HGFAC LRBA ST6GAL2 HHIPL2 TDRD7 PARP9 SDC1 ZFP36L1 LLGL2 PKP2 TENT5C CCNL2 PML MAP4K4 ADAR SLC34A2 DACT2 ALDH9A1 TPM4 GPR20 RASGRF1 PRG4 TAAR1 MUC16 THBS1 TUT4 TMEM51 RBMS1 COL17A1 TTPA PTPRS TFAP2A DUSP6 COL5A2 LGALS2 B2M ALDH1A3 SDR42E2 ATP7B GATM SOCS3 MMP15 HTRA1 ADAMTS1 IL10RA GGT5 NADK MYLK ID2 TMPRSS7 LAMC2 GRM4 NOXO1 AQP5 TPT1 SLCO2A1 ATP10A LGALS3 HID1 AGPAT1 SACK1G MAFF ELF3 SYNGR3 SLC7A11 CHGB EPCAM BARX1 TPM1 COPS7B KDELR3 LYZ GPA33 DKK3 RRM2 PDCD1LG2 GGT1 PAG1 TMSB15B C1S FA2H IL17REL LHFPL5 A2M STMN1 HSPA2 IFIH1 SMIM31 IRS2 SYTL2 INSYN1 CISD1 ANKRD44 SCEL SHMT2 ANXA2 ABCA12 FOSL2 EVPL TOR1B ATP6V1B2 GALNT4 HSPB1 ACOD1 NANS CIRBP PTCHD3 CTSZ RAMP1 DCAF7 TFPI2 DEGS2 PLEC BIRC2 ACKR4 STAT3 FABP3 RSAD2 CNTF CREM OSGIN1 TAP1 CSGALNACT1 GPR88 LNX1 MGP GCH1 EFR3B PROC LAMP1 SERPINB5 C1R SFN CCND3 SPAG17 CHST15 COBL UTRN TMPRSS2 ECM1 PRKCB CARD10 FAM3D UPK1B DCSTAMP E2F7 VCAM1 ACTC1 EPS8L3 DCK HIPK2 TMEM117 SPATA4 AGPAT2 CCL26 AHNAK2 CCDC68 GABRR1 ODF2 WNT5B CDCA7L RBP7 CORO6 TMEM132D TMIGD1 ACO1 ENPP3 PRKCD PCDH1 SLC4A8 MYH11 SLC38A3 WIPF1 VEGFA NUP210 LGR6 PDXDC1 LIX1 STBD1 DDB2 NMI LAMC1 MYBL1 SHISA5 FGG GREM1 BAIAP2L1 PLCG2

Column: 42003_2024_7259_MOESM6_ESM.xlsx-Sheet1-gene_name
Genes (1702): PLIN1 DAW1 SGO2 SRD5A2 IL1R2 CFAP184 HOXD4 ANGPT4 FRMPD3 IL17REL FANCC TMPRSS13 CAPRIN2 LIX1 CEP126 MAK GATM BRINP1 IL17C RXFP2 ZNF423 RTKN2 CRMP1 CREBL2 SCIN POU2AF1 ARG2 KDELR2 SRL LUZP2 SLC3A1 DCAF12 STRIP2 SLC25A21 CMPK2 TF IL6 ABCA12 FAM184B OPTN GPR156 SSX2IP IFT56 GLYCTK CENPF JUP ENTREP2 DIO3 ARVCF COL6A6 COCH PDE11A GH1 RHOF CCN6 SOCS3 EDN2 MRAP2 CCR6 PYURF PLPP1 PLPP5 GGT1 CLCA4 FOXF2 IER3IP1 TLN2 VWCE PXK SAA2 FOXS1 DHX58 ABCG5 TRPM8 CRYBG1 SSTR5 JAK1 PIGR NR0B2 VAMP1 ID2 LCOR DUSP1 SLC5A8 ST8SIA1 BHLHA9 MAP3K1 PROC FAM180A UPK1B FBN3 SPIC ATRNL1 FAM13C TMEM86A AKAP5 COL5A2 BFSP2 NAV3 MAP6D1 ADAM22 SNN PIP4P2 GABRB2 TMEM63C TGFBRAP1 TMEM169 UHRF2 DDAH1 STAT3 FSTL5 NRN1 GPR158 SLC24A4 NGEF SORBS3 HMCES FOXL2 METRN TRMU CSMD2 LPAR3 FTO ALB ELFN1 SACK1H UAP1L1 REC114 MTHFD1L GPR148 EPDR1 LRBA ARL6 MEF2B SLC30A10 DCLK2 AGPAT1 MCRIP2 TAAR1 PLCL2 SHOX2 RERGL TMEM67 TLR5 KIF12 GPRIN2 ELMO3 ST6GALNAC3 TDRD5 APBA1 SUB1 MND1 HMGCLL1 BASP1 LGALS2 MPND TPI1 HAPLN3 TYMS CHST3 CPE OSTM1 VWA3A KCNQ2 CBX7 WIF1 TPBG VASH1 USH1G PDZRN4 PDE1C FGF1 EFCAB7 ICE1 IKZF1 GJB5 ADCYAP1R1 SH2D1A GDAP1 UPF3A THBS4 LGALS3 CCDC34 HCN2 DOCK11 TMEFF1 MC4R OTOGL TNFRSF13B TPK1 STK32C FAM3D ARHGAP18 TMC5 MAPT ADGRF5 DRAXIN STX19 TRANK1 ANKRD44 SMKR1 DACH2 PLEKHS1 PKP1 PCSK2 NDUFB9 SCRN1 PABPN1L ST8SIA6 PLBD1 KCNE4 GREM1 SLITRK1 COL6A2 CFAP46 KNTC1 CLDN4 COL6A1 KERA MIXL1 BBOX1 TCF15 PCBD1 TRIM29 OBSCN DTHD1 DRC11 PCDH15 CCDC39 PKHD1 ITGB3BP SRXN1 IL10 GALNT4 GIPC3 SMAD9 NR1H4 SV2B PET117 MYO3B RALY IRF6 POU6F2 PAX1 MATN2 CTSK TIGD5 MATN3 TTC38 TNFSF4 ST6GAL2 AHI1 SLC39A6 NTRK3 HID1 DCSTAMP MOCOS CAT ARF1 PPP1R3C SAMD3 RAP1GAP EPB42 PRSS23 CADM2 FOXP2 ODF2 HYI MAPK10 CA7 TMEM132C CRISPLD1 TRMT9B GPR82 LRRC70 DRAM1 CHRNB4 PDZK1IP1 UNC119 PRTG TRPC4 PLPP4 ARHGAP29 ARHGDIB CXCL8 REEP6 SV2C SNAP91 NEIL3 PLPPR4 IL4I1 BBS2 DNAL1 NXNL1 DYNC2LI1 PRKCB FAXC FAM171A1 TSNARE1 SAXO2 TNNI1 WNT5B CMC1 OFD1 NDRG4 ITIH5 EPHA4 PROK2 CSPG5 TSHB CD164L2 DUOX2 PLA2G4A CLHC1 MXRA5 THYN1 GLDC OCIAD2 TMEM220 APLP2 RGS16 HOXC8 TMEM273 XK SMIM31 OVCH2 BOLL RPA1 LANCL3 PTGR1 BLVRA CCDC180 PANX2 DDX60 FBXO40 COLGALT2 SOST PDIA5 VWDE HOMER2 SLC60A2 PRKAR2B CPQ CXCL12 FABP3 COL2A1 OSGIN2 SDF4 SHISA9 SERTM1 RGS20 EPCAM NME3 TTF2 GFRA1 HENMT1 RCAN2 VIT CEP83 TRIB1 AQP8 GRB10 KCNV1 NCAM1 SLC13A2 SLC1A1 RECK PNRC1 GSDME KLRG1 WDR41 ARHGEF39 MTNR1A STAC IL13RA2 LTK DOK4 HTRA3 PGPEP1L CDH20 ST3GAL1 LCAT PJA2 SDCBP ADAMTS10 CCDC9B SBK1 DAB1 TRIM71 FBLIM1 ADGRB3 AICDA RUFY4 PRIMPOL MTFP1 TPH2 PRKN BAIAP2L1 F5 ANXA13 ASB14 SLC23A1 PAK1 TMEM82 DMXL1 SPINT1 ANK1 PDE10A TEX47 EDAR PARD6A GPR88 KCNG1 FAR2 SORCS3 TC2N ANKRD22 ELF3 TMEM171 MAP4K4 GPR19 CALHM4 PCBP3 ITGA6 ADGRB1 SULF2 COL24A1 NAMPT CFAP410 FAP TRIM25 BBS12 MICU3 UTS2B DNAH3 SCARB1 SAT1 DLEC1 TMEM74 MAGI2 PGLYRP2 DYNC1I1 STRA8 NECAB1 DCK RAP2A CBLIF GABRG2 IGSF11 DYNLRB2 SP4 CWH43 MAT1A FABP6 ADHFE1 FILIP1 TRPC3 CHL1 HAPLN1 ANKRD6 CDCA7 CLDN16 P2RY13 ZNF488 GUCY1A2 DNAJC28 GPR34 GBX2 ZBTB38 DMC1 HRH2 CFAP92 E2F7 MYLK4 TBX19 APOBEC1 DUSP6 HBEGF BPHL GALR1 CEP89 DOCK8 ANXA1 SLC13A5 MLKL RAB1A EMB FAM219A MLNR SLC6A2 IQUB DYNLT2 MICAL3 PTGS2 VIPR2 FA2H FBLN1 TOR1B HGFAC SKIDA1 CHRNA5 SCUBE2 OLFM3 SHISA6 SORD RHEX JCHAIN ATP10A PLIN2 AKAP6 PLEKHA6 COLEC12 DMGDH ARSK PDZD7 CPAMD8 SNX22 PRSS12 CDH19 ADCY7 RGS17 CPLX2 FSTL4 PDE4B PGBD5 TMIGD1 ANO3 TP53INP2 LRRC4C CRYGN FKBP5 RIGI SLC7A5 SCEL MMEL1 CD99L2 IRF1 SAMHD1 SOCS2 PIK3CG STMN2 INA MGP ACSL6 IL34 CXCL14 HSPB2 KCTD16 ANKRD31 EFHC2 STOX1 GRIA2 PGF MINAR1 NXPH2 RGS22 PHLDB2 RASSF9 UGP2 PAG1 AIFM2 TMEM14A STRN ROPN1L UPP2 KRT20 GPR20 SCN4B TDRP LAMC1 CTNNB1 DNER EPHA10 ARSI ZNF536 WNK2 CST7 HACL1 CEP170 CRB1 RBP7 SLC4A4 COPRS NRG3 PRSS56 ANXA2 RNF144B LGR6 SH3BGRL AGR2 LRRC75B ALKBH3 LHFPL5 PLPPR5 GADL1 NTN3 TDRD7 NPTX2 PDXDC1 NUP210 DYNLT5 FZD4 ITGB1BP2 OGG1 NTSR1 DYNC2H1 SHQ1 LARS2 ANKRD13B MTUS2 KCNB2 SSTR4 SLC7A11 AOX1 ALKAL2 JHY KCNC1 ERBB4 FAM110B TLDC2 PRDM6 LMO3 ELF5 SPATA2L LNX1 NADSYN1 PPP2R2C HEBP2 KCNT2 GNE CNTNAP2 WHRN ZNFX1 LGR5 MET EML6 DCAF7 ELMO1 CDK14 SYNDIG1 LONRF3 SHISA5 COL17A1 TRPM3 CORO6 ATP2C2 TUBB1 OGFR TAP1 ACSL5 INPP5B SEMA6C SRBD1 GRIP2 FBXO16 UBXN10 ENPP3 GPR50 KCNIP1 ACAN INSYN1 BCAS4 FTH1 NMI SPATA1 NME7 MAMDC2 TMEM182 PREPL PCOLCE2 TULP1 ALDH9A1 TMEM132D NPM2 TPBGL BRSK2 EVX1 NALCN LRFN5 CCDC68 LRIT3 IFIH1 NEU2 MST1R KCNQ3 RIOX2 TNFAIP2 IFNGR2 NSDHL HTR2C RBFOX1 SYT2 NTNG1 MCPH1 ADRB1 AQP5 CNTNAP5 SLN RPGR COL4A5 NANS MAPK8IP1 PIGY NME5 MAN1A1 DSP RGS6 KNG1 KIF27 B3GALT2 LMNA CISH TBX18 KDELR3 SFMBT2 RGS21 TTC34 SLC9A9 HTR1D TTC9 SLC6A1 NELL2 NAAA RASAL3 CCDC62 PHGDH STK36 FGFR4 RIMS4 DCC IFITM2 GPR12 COL21A1 MOB3B SPMIP7 ISL1 MMP2 NHERF4 STS CFAP161 TENM4 GCH1 HS6ST2 COL8A1 GSDMA NRARP FRY G6PC2 GRIN2A CRACD MPL CENPE CTSL IYD HELZ2 STRA6 NEUROG2 EPS8L3 SLC16A7 CD8A STAP1 B2M ALDH1A3 ITGB4 ZMYM3 CHRNA7 CSRNP3 MTR MYO1C NADK LY75 KCNK12 SYNE3 PLEK2 USP13 ADD3 SLC25A3 ZRANB2 BIRC2 CDCP1 NCAPG2 ABCG2 COL20A1 PRKCD MOV10 ADRA2B CTSB PIAS2 ATOH7 PKIB IL1RAPL2 GTPBP10 NIN DPF3 ACER3 CREB5 C1QTNF7 TMEM132E NALF1 SDR42E2 FKBP9 SNX3 DIPK1C SHMT2 PLS3 CSGALNACT1 LRP1 FER1L6 CPXM2 ATR NDUFAF8 NIM1K ODF2L LYPD6B TECR PRG4 GASK1A RASL11A SLK SLC4A8 MMP15 HAS2 CCSAP CREG2 TFPI CLMN ANKDD1B SESN1 SLC25A33 PDE4C SEMA3C ABCG4 EPHA7 RASL10B ARHGAP15 CCKAR EGFLAM CDCA7L BARX1 UNC13B CCL20 APOA1 TNN PMS1 SPOCK1 HORMAD2 CCR10 GPX3 PALM2AKAP2 BDP1 COBL PGK1 POMT2 CMYA5 GALNT14 BICDL1 SERINC5 RCSD1 B3GAT1 XPNPEP3 XKR5 POC1A GSTZ1 NDUFAF2 C1QA NINJ1 CD36 MNS1 SARDH CIRBP CFAP52 PALM RUFY3 SNCAIP SCG3 FGG CIITA CACNA1D PIGC ITM2C GLRX EGLN3 S100B ERAP1 STING1 ASMTL SLC34A2 HSPA12A PGAP1 RTN4R VWA3B CD86 FRMPD1 FANCD2OS TLR2 KMT5A IKZF3 ANP32E TMEM51 DLX5 LDHD PLEC HDAC9 PGR RASGRF1 NPTXR FAM171B SLCO2A1 CEP78 PRDM11 SSTR1 GHRL ZMAT4 ACTR3B SERTM2 CA8 SPAG6 TMEM247 TMPRSS2 SLC4A9 UTRN CNTN1 FABP2 CCDC177 SLC38A3 RAMP2 PDLIM1 PDPN GALNT9 GTPBP8 XCR1 AMIGO2 SLC45A3 TRIM36 EPHA2 CHST15 ACSS3 ARHGAP22 NOX4 WSB1 SNX25 ALDH5A1 GLYATL3 SLC40A1 PDE6H KCNC2 ALPL HOXD13 OTOS CLSTN2 PHKA2 SULF1 PPM1K KIAA0319 TRIM67 ETV4 GAS6 SFN FDFT1 SDK2 TENT5C NFKB1 SAXO6 THBS1 GSC EDIL3 CLDN1 KAZALD1 MYORG LIMD1 TYW2 RGS7 JAKMIP2 ITGB3 ANKS1B SFRP2 PRKCZ SAXO5 IL23R VWA5B1 EPPK1 SYCP2L APC2 RTN4RL1 DISC1 AHNAK2 MYH7B GRIA1 KCNJ3 MATCAP1 ASXL2 NR2C2AP CLDN19 FAM20C SDSL F10 ECM2 ACE SCN2B SLC9A2 WNK4 DUSP4 CASP2 FOXJ1 DKK3 ABCG1 DMBT1 USP49 SANBR SORCS1 RHAG RAB3C S100Z MMP7 ZPBP2 ALAD JAKMIP3 ZFP36L1 GRTP1 DACT2 JPH3 MGAT4D GUCY2C BMF BAK1 CYSTM1 LIN28B PPFIA4 GLP1R BHLHA15 SGCZ CHST13 EXT1 CCN1 FGFBP1 CA10 TUT4 IL33R PDE9A BMP6 ADRA1B ACSBG1 NEURL2 LGI1 IKZF2 DCLK1 MYBPC3 MAP6 SUPT16H DUOXA2 ACKR4 CCL26 RGS2 PKP2 CAPN6 ANGPT2 IL20RB MYH11 A4GALT RBM20 ESRP2 STK31 NMUR1 ANKK1 MPPED1 CNTN2 ANKDD1A ALDOB SACK1G DENND1B ERO1A AVPR1A CREB3L1 ADCY3 MAPK9 BCAP29 ACKR3 KCNE1 ASDURF SVOPL HRH3 SHISA3 LRRTM1 IQCH PRPS2 UROS HECTD2 NR4A3 TESC CTSZ IL17D KIF5C EPSTI1 LRRC7 ARFIP2 CCDC170 NPHP4 GRM8 SEMA6B GMPR ABHD3 SCD5 DOCK2 RNF223 P3H2 PLCG2 ACRBP CCDC178 ADAM12 PTPN5 NETO1 PPP4R4 DPH6 FGF18 PEX11A EML5 ARMC2 TMPRSS7 B4GALNT4 ANTKMT MYOF SEC14L5 CAMK1G BARD1 NEGR1 F13A1 HK3 IL17A BDH2 ALDH8A1 CD40LG PDGFC SDC1 KLF13 ASAP1 NSMF PLEKHB1 COLQ TMEM151B SH3GL2 PITPNM3 MAB21L3 SPIRE2 FBXO32 SHANK2 RNF186 MC5R CNTF CDO1 IFITM1 SPAG17 GXYLT2 SPTLC3 RAC3 BRD3OS PATZ1 AQP11 GRAMD2B B3GALNT1 ASB12 APOD RAG1 ANXA8L1 GUCY1B1 SYTL2 LYZ EDN3 C1R NR6A1 KIT FRMPD4 KRT222 DTL RAB27B UMODL1 MDGA2 QTGAL ACOD1 SPATA4 EVC2 GAP43 NRG2 ALDH1L2 SAG RPS6KL1 ECM1 SCUBE1 WNT9A RAX FBH1 CMTM8 COL8A2 RGS9 CHORDC1 CNDP1 EYA4 SLC16A9 NOG SLC6A6 SHOC1 F2RL3 PACC1 WWOX GPR143 TMSB15B POSTN HSPA2 ATP8B3 OXCT1 AK8 EREG PLPPR3 ARMH1 CDK15 UGT8 METTL26 MOGAT2 SSBP2 ARPC1A HEXA ELAVL2 RAMP1 SRGN TMEM109 SLC38A2 MEIKIN STOML3 CFAP74 NKX3-2 MAFA MLLT3 GALC ADAR HSP90AA1 TALDO1 DNAH12 HIPK2 IGFBP1 B3GNT7 CCND3 NR4A2 R3HDML SLC38A4 OGDHL LRRC52 SLC13A1 IRS2 KLF7 LRRN3 SLC7A9 PTN CFAP91 ATP7B TPT1 ETNK2 SAMD13 SMOC2 CLGN FAM228B CBLN2 DCT PEX2 MZB1 PCDH1 S1PR3 PTCHD3 SPNS3 ST18 WSCD1 WNT3A GLT8D2 MTSS2 DLGAP1 CLCN4 RAPSN GFI1B SHOX COL14A1 CUBN ARL14 GABRR1 SPP1 DNAH7 PCSK9 G0S2 PFN4 SPDEF ADAMTS18 LRIG3 TTC16 SLC6A20 LAMP1 XRRA1 ZNF827 ADAMTSL1 CCDC160 DNAH17 PHKA1 SEC24D KCNB1 DOK6 EHHADH IL2RB TPM1 PTCHD4 ESR1 USP2 ADRA1D CX3CR1 CD164 SOX8 FUT4 PLAU AMIGO3 PML MYLK VSTM2B LRRC17 TMEM71 USP18 KIFBP C2CD4C ASS1 ASCL1 COPS7B FN3K EFCC1 SNX29 RPL3L SYT14 PTPRT RAB37 ARF5 TMTC4 PPP1R9A ECHDC1 HYDIN SCUBE3 LIMA1 TNXB MGAT5 ITPR2 PENK FOS MORN3 LAMC2 LRCH1 FAM180B CNTN3 TEC SIRAL2 RRM2 MAB21L4 SNCG EVPL CCZ1 DNASE1L3 AAMDC LRATD1 KCNQ1 DCX ADCY8 ANKEF1 TDRD1 GPR87 ARHGAP26 ALDH1A1 CTNNA2 MOGAT1 SLCO2B1 EEF1A2 PARP9 HSPB3 SRPX MTURN AGPAT2 GAL SBSPON RASL11B CNTNAP1 ART4 PLG PYGO1 KIF26B ULK4 ARF4 UBAC1 TNC DDC SLC5A9 ZSWIM2 MEF2C C1QTNF4 RSAD2 DLK2 ANKRD34B FAT3 ALCAM SERPINE2 SLC4A10 WDR17 ANO8 CFAP58 TTPA SLC22A31 POLR1A NMB PLCD1 PRKCQ KIAA1549L KCND2 STBD1 IGSF9B SPOCK3 KCNS1 CD24 OAF MAP3K19 FSHR BEND4 KIF14 LRRC8B ALDH1A2 PDE5A FAM169A RGS10 PHACTR3 RXFP1 TNFRSF19 VSIG1 MARCKS PTPRN TMOD1 SPATA20 GRIK2 IGDCC4 ZNF804A CNOT9 NEXMIF OIT3 LRRC37B PTCHD1 ANXA5 PPL BLVRB FABP7 HAAO GINM1 PAX9 PTPRS P2RX7 HMGN2 SEMA3E DYSF DTWD2 TMEM132B PLA2G15 ACTA2 TRPC1 FGF16 SLITRK2 PHF21B NEMP2 DEGS2 PTPRD FAM149A PRLR F3 IRF4 SORCS2 DNAH10 CACNB1 MLC1 TRIM35 HNF4A ABCB5 MTCP1 CAPN3 NMRAL1 GBGT1 GRM4 TAP2 NXPH4 REEP5 HRH4 VILL SCFD2 CPS1 KEL BMP3 REG4 CTLA4 POU2F1 DSCAML1 CDA INHBB PI15 ERICH3 CHGB PISD TSPAN18 GSG1 RNF182 GREM2 TOX LAMB3 PLS1 OSGIN1 PIMREG PDCD1LG2 TFAP2A SYPL1 MAFF BCAR1 RSPH3 CELA1 TPM4 RSPO2 ZFPM1 PTDSS1 ZBTB42 SLC7A2 GPNMB BMPER PCDH20 AK7 GCNT3 STAT1 ENPEP NRK HSPB1 TCERG1L RNF135 SLC22A4 LCP2 ARHGEF38 PIWIL2 SORBS2 TMPRSS9 B3GNT4 CHRNG CDH2 ABHD18 GYG2 PPARG ASIC1 MEIS1 TMEM117 IL10RA FAM219B LGALS1 SLC60A1 OPRK1 EPM2A AGBL3 FAM53B CASQ2 PDGFRL SLIT3 NINJ2 RASAL1 OPRM1 DLK1 THBS2 NPY LAMB4 DPP6 LMO1 GEM SNX31 RNF141 SLITRK4 KANK4 CCNJL MYBL2 COL9A2 XKRX USH2A GALNT8 PKDREJ CLDN2 SMPD3 NQO1 SLIT1 BMP7 HTR1B HNF1A SYCE3 SULT4A1 ADARB2 TMEM130 RNF180 FKBP6 C1QTNF2 TSPAN32 THSD4 C6 SGCD PKNOX1 LBR INTU GGT7 CCDC110 THEMIS TNFRSF17 CPLX1 MUSK NEK1 FNDC1 TMEM179 C1QTNF12 GABRB3 NOXO1 MYBL1 LRRC23 DNTT SLC24A2 TIMP4 DAPK2 PPFIA2 ABI3BP WIPF1 EFCAB10 TSGA10 SLA2 KIF26A SYNPO2L SERPINB5 INKA1 MFSD6 AMT VIL1 CFAP299 GAPDH PSAT1 NRCAM GABRA3 TFAP2B SLC12A5 DOK7 SETD9 SELP SYNGR3 BMP4 SHISAL2A ADGRG7 KCNE2 DIO2 CXXC4 F8 COL4A4 KCNA4 AMDHD1 ZNF236 RAB7B TBXT LMNTD1 MAPK4 TXNRD1 ACOT7 B4GALT6 ACTC1 EMX2 SOX14 NMRK1 HHIPL2 CAMK2N2 ITGA2B IGDCC3 PNP RAD51 DDB2 IFT52 TMEM45B APLNR UBE2L3 NSUN7 DNAI3 EPHX4 GORASP1 STMN1 PLCE1 BANK1 IGF1 GRP VTCN1 PRXL2A SLC25A34 DPP4 ADAMTS1 CPNE5 LTBP2 LRRN4 MITD1 C7 MINAR2 TEKT4 ECEL1 CARD8 GALNT5 LLGL2 MARVELD3

Column: 42003_2024_7259_MOESM7_ESM.xlsx-Figure_1C-Unnamed_0
Genes (264): RAMP1 DEGS2 STAT1 NANS WNT5B ANXA13 SDF4 ATP6V1B2 IL10 OPTN UPK1B ELF3 ALDH1A3 RNF223 UBC IL4I1 SLCO2A1 PDE10A GNE OGFR JCHAIN STBD1 BCAR1 RBP7 MAT1A EPS8L3 ST3GAL1 GALNT4 LNX1 SRPX FA2H MIXL1 INSYN1 BIRC2 RPA1 ODF2 CDH3 DUSP1 CARD10 REEP5 DIO3 CHST3 MLKL LAMC1 HRH2 CHRNA7 ANP32E CALCOCO2 PARP9 MMP2 C1R LGALS1 PTGR1 COL4A5 FKBP5 SDC1 BMPER RAB7B ENPP3 ZFPM1 LAMB3 TTPA GMPR VEGFA TMEM74 POF1B RBMS1 SRGN VCAM1 CHRNB4 TPH1 CPT1A ELMO3 PLEC PSMD13 ROPN1L FRY CREB3L1 C7 PHLDB2 USP18 PDIA5 CHST1 CORO6 AICDA FGFBP1 HAS2 SHISA5 TMEM132D CREB5 DLK2 PCDH1 IL6 NAMPT INKA1 AFF2 NR4A3 SFRP2 FAM180A ATP1B1 UHRF2 DACT2 CD164 CCDC68 GINM1 ACOD1 SRL GPX3 HOXD4 SYTL2 CREM DOK4 PIAS2 PXK TIMP4 B2M ALDH9A1 OSGIN1 LYZ KLF13 TC2N IL17REL SRM PAK1 ITGB3 ARSI PDLIM1 PRKAR2B LHFPL5 GEM LRRN3 SMN1 EPS8 TMEM131 ESRP2 TAP1 SORBS3 TPT1 RNF135 ARG2 CDO1 ANXA2 KDELR3 MAPK10 ACKR4 SPTLC3 GRAMD2B G0S2 CHST15 C1S LBR COPS7B SLC25A33 CCN1 GABRR1 F13A1 FAM3D DIO2 LDHA HNF1A SNCG SELP CAPN6 COBL SLC4A4 SAT1 CDCP1 SFN BARX1 CISD1 SLC22A4 LAMC2 PTCHD3 IFNGR2 FOS DOCK8 ARL14 SAMHD1 GSDMA ACTR3B CDCA7L ANXA1 MAPT WIF1 TMPRSS13 PDS5B ATP10A REG4 TOR1B SLC60A1 IRF4 SLC38A3 SPATA4 AQP5 RGS2 CD6 CCNL2 MXRA5 RASL11A FABP3 RIGI AGR2 RAB27B MITD1 KIFBP SH3BGRL EVPL SACK1G PDCD1LG2 IRF1 TMEM247 CCDC178 BFSP2 PLEK2 EPPK1 RGS22 MARCKS RNF186 CFAP161 LRRN4 SLC5A9 CTLA4 COL5A2 DUSP4 PDE4B CHP1 SLC37A1 PLCD1 ZNFX1 PML TF ADAR TMEM51 PLCG2 SOCS3 GALNT5 PGF GJB5 CMPK2 RRBP1 PRG4 RCSD1 GCH1 CAST ARHGDIB IFIH1 MYO1C FAM20C ANKRD44 ADD3 SLC7A9 IL10RA IL13RA2 MST1R BCAP29 NPTX2 F3 DDB2 TFAP2A DKK3 TENT5C FGG PTGS2 FOSL2
